Paper: PMC8460697
Gene lists read by software from the paper's tables and supplementary files (Rummagene). Names were converted to human gene symbols, whatever the organism studied; row order is not kept.

Column: 41467_2021_25899_MOESM4_ESM.xlsx-Results-Gene_Name_UCSC
Caption: biomarkers. Focusing specifically on candidate CpGs (N = 281) previously identified by related EWAS (**Supplemental Data**)  Supplementary Data 1
Genes (64): USP18 NFIX FARP1 SLC9C1 CACNA1G KLF9 MCCC1 MAP3K6 RXRA MMP25 GFPT2 NECAB2 HIF1AN CHCHD5 STEAP4 RASA3 C3orf70 TRIM8 ZFYVE28 TMPRSS12 FASN CXCL6 MVD PRLHR SNED1 BRSK1 FOXR1 RCL1 FBXO10 PRICKLE2 TRIOBP ANKRD11 GORASP2 KNDC1 CILP2 IGDCC4 ABCA5 SNAPC2 EPHA2 EIPR1 SEMA4C NANOS1 PHKG1 BRD3 UCN SQLE BCAR3 GAK PCSK6 CABYR MYLK2 ADAP2 ANKRD45 ZFP69B PEBP4 PTCRA ARID5B NECAB1 PRDM14 HIF3A CYP2S1 DPP9 AGRN VIPR2
